Gene lists read by software from the paper's tables and supplementary files (Rummagene). Names were converted to human gene symbols, whatever the organism studied; row order is not kept.

Genes (63): ABCB10 ARHGEF3 ARRDC3 AZU1 C2CD5 CAMP CDC40 CEACAM6 CEACAM8 CLIP4 CMPK2 CPA3 CTSG DEFA4 DNAJC10 EIF4A2 ELANE EPB41L3 FAM241A FAM8A1 FGF13 GALNT3 GANC GIMAP8 GRAMD2B H4C3 IFIT1 IL15 INSIG2 ITGA4 KIN KLF4 LCN2 LTF METTL4 MMP8 MPO MS4A14 NID1 OLFM4 PDK4 PIK3AP1 PKD2 POLI PPIL4 PRKAG2 PRTN3 PTP4A1 REC8 RNASE3 RP2 RPS6KC1 RSAD2 SCLT1 SERPINB9 SGMS1 SGPP1 TBC1D8 TBK1 TOR1B TRIM22 TRMT1L UNC93B1
Column: acn30001-0605-SD3.docx-3-Associated_Gene_Name; acn30001-0605-SD3.docx-3-Ensembl_Gene_ID
Caption: available from 295 individuals; details on available data are shown in Figure 1 and **Tables S1, S2**

Genes (88): CASP1 CCR1 CHMP5 CMPK2 CMTR1 CTSG CYSLTR1 DDX60 DDX60L DHX58 DTX3L EIF2AK2 EPSTI1 FANCL FMNL2 GANC GCH1 GIMAP8 HERC5 HERC6 IFI16 IFI27 IFI35 IFI44 IFI44L IFI6 IFIH1 IFIT1 IFIT2 IFIT3 IFIT5 IL15 IMPA2 IRF7 ISG15 KMO LAMP3 LAP3 LCN2 LY6E MACROD2 MAFB MS4A4A MX2 NATD1 OAS1 OAS2 OAS3 OASL PARP12 PARP14 PARP9 PHF11 PIK3AP1 PKD2 PLSCR1 PNPT1 PRKAG2 PTP4A1 RBBP8 REC8 RIGI RIN2 RSAD2 RTP4 SAMD9 SAMD9L SCARB2 SCO2 SERPINB9 SERPING1 SIGLEC1 SLFN12 SP100 SPATS2L STAT2 TDRD7 TMEM123 TMEM268 TNFSF10 TOR1B TRIM22 TRIM5 UNC93B1 USP25 XAF1 ZBP1 ZCCHC2
Column: acn30001-0605-SD3.docx-4-Associated_Gene_Name
Caption: available from 295 individuals; details on available data are shown in Figure 1 and **Tables S1, S2**

Genes (86): CASP1 CCR1 CHMP5 CMPK2 CMTR1 CTSG CYSLTR1 DDX60 DDX60L DHX58 DTX3L EIF2AK2 EPSTI1 FANCL FMNL2 GANC GCH1 GIMAP8 HERC5 HERC6 IFI16 IFI27 IFI35 IFI44 IFI44L IFI6 IFIH1 IFIT1 IFIT2 IFIT3 IFIT5 IL15 IMPA2 IRF7 ISG15 KMO LAMP3 LAP3 LCN2 LY6E MACROD2 MAFB MS4A4A MX2 OAS1 OAS2 OAS3 OASL PARP12 PARP14 PARP9 PHF11 PIK3AP1 PKD2 PLSCR1 PNPT1 PRKAG2 PTP4A1 RBBP8 REC8 RIGI RIN2 RSAD2 RTP4 SAMD9 SAMD9L SCARB2 SERPINB9 SERPING1 SIGLEC1 SLFN12 SP100 SPATS2L STAT2 TDRD7 TMEM123 TMEM268 TNFSF10 TOR1B TRIM22 TRIM5 UNC93B1 USP25 XAF1 ZBP1 ZCCHC2
Column: acn30001-0605-SD3.docx-4-Ensembl_Gene_ID
Caption: available from 295 individuals; details on available data are shown in Figure 1 and **Tables S1, S2**

Genes (329): ACOT9 ACTG2 ADAR ADGRE3 ADPRH AIM2 AMPD2 ANKFY1 ANXA4 APOBEC3A APOL1 ARAP3 ARK2N ASF1B ATP13A1 AZI2 BARD1 BATF2 BLVRA BMPR2 BRCA2 BRD7 BST2 BTN2A2 BTN3A1 BTN3A3 C1GALT1 C1QB C1QC C3AR1 CAMK1D CASP1 CASP5 CBR1 CCL2 CCL8 CCNY CCR1 CCRL2 CD1C CD274 CD300A CDKN1C CEACAM1 CERS2 CHMP5 CHP1 CMKLR1 CMPK2 CMTR1 CNGA1 CNOT4 CNP CPNE2 CSRNP1 CTSL CUL1 CXCL10 CYBRD1 CYSLTR1 DAAM2 DAPP1 DCLRE1C DDB2 DDX60 DDX60L DHX58 DISC1 DNAJA1 DOCK4 DRAP1 DTX3L DYNLT1 EIF2AK2 EIF3L EIF4EBP2 ELF1 EPB41L3 EPHB2 EPSTI1 ETV7 EWSR1 EXO5 EXOSC9 FAM8A1 FANCL FBXO6 FFAR2 FMNL2 FPR3 FRMD3 GADD45B GALM GBP1 GBP4 GBP5 GCH1 GCNT1 GIMAP8 GORASP1 GPD2 GPR155 GRAMD1B GRIPAP1 GTPBP2 H4C8 HAVCR2 HEG1 HERC5 HERC6 HES4 HESX1 HINT3 HLA-B HLA-E HLA-F HPS5 HSPA1L IER2 IER5 IFI16 IFI27 IFI30 IFI35 IFI44 IFI44L IFI6 IFIH1 IFIT1 IFIT2 IFIT3 IFIT5 IFT56 IGFL2 IL15 IL1RN IMPA2 IRF5 IRF7 IRS2 ISG15 ISG20 JAM3 KAZN KIAA1958 KIF9 KLHDC7B KPNB1 LAMP3 LAP3 LDLR LGALS3BP LGALS8 LGALS9 LMO2 LY6E LYSMD2 MAD2L1BP MADCAM1 MAFB MAST3 MASTL MERTK MICB MLKL MOV10 MR1 MRPL17 MRPL44 MS4A4A MT2A MVB12A MX2 NAGK NBN NCOA7 NDC80 NEXN NLRC5 NLRX1 NMI NOD1 NSF NT5C3A NTNG2 NUB1 OAS1 OAS2 OAS3 OASL OTOF PABIR3 PANK2 PARP10 PARP11 PARP12 PARP14 PARP9 PATL2 PCBP2 PCGF5 PGAP1 PHACTR2 PHF11 PI4K2B PIK3AP1 PLAC8 PLSCR1 PML PNPT1 PPM1K PRKAG2 PRL PSMB9 PSME1 PSME3IP1 PTP4A1 PTPRN2 RBM41 RBM43 REC8 RFLNB RFX2 RGL1 RIF1 RIGI RIN2 RMND5A RNF213 RPL10L RSAD2 RSPH9 RTCB RTP4 RUBCN RXYLT1 SAMD4A SAMD9 SAMD9L SAT1 SCAF11 SCARB2 SCO2 SELENOI SERPINB9 SERPING1 SESTD1 SFMBT2 SFT2D2 SHFL SHISA5 SIDT2 SIGLEC1 SLC20A1 SLC27A3 SLFN12 SLFN5 SNTB1 SNX20 SOCS1 SP100 SP110 SP140 SP140L SPATS2L SPG11 SPTLC2 SQOR SRBD1 SRGAP2 ST3GAL5 STAT1 STAT2 TAP1 TASL TDRD7 TENT5A TFAP4 TFEC TIMM10 TLR7 TM4SF4 TMEM123 TMEM140 TMEM255A TMEM268 TMOD2 TNFAIP3 TNFAIP6 TNFRSF9 TNFSF10 TNFSF13B TOR1A TOR1B TOX2 TP53INP2 TRAFD1 TRANK1 TREX1 TRIM14 TRIM21 TRIM22 TRIM25 TRIM38 TRIM44 TRIM5 TRIM56 TRIM69 TTC21A TTLL4 TTYH2 TUBGCP5 UBA7 UBE2L6 UNC93B1 USP25 USPL1 UTRN VRK2 WSB1 XAF1 XRN1 ZBP1 ZC3HAV1 ZCCHC2 ZFYVE26 ZNF496 ZNF684 ZNFX1
Column: acn30001-0605-SD3.docx-5-Associated_Gene_Name
Caption: available from 295 individuals; details on available data are shown in Figure 1 and **Tables S1, S2**

Genes (328): ACOT9 ACTG2 ADAR ADGRE3 ADPRH AIM2 AMPD2 ANKFY1 ANXA4 APOBEC3A APOL1 ARAP3 ARK2N ASF1B ATP13A1 AZI2 BARD1 BATF2 BLVRA BMPR2 BRCA2 BRD7 BST2 BTN2A2 BTN3A1 BTN3A3 C1GALT1 C1QB C1QC C3AR1 CAMK1D CASP1 CASP5 CBR1 CCL2 CCL8 CCNY CCR1 CCRL2 CD1C CD274 CD300A CDKN1C CEACAM1 CERS2 CHMP5 CHP1 CMKLR1 CMPK2 CMTR1 CNGA1 CNOT4 CNP CPNE2 CSRNP1 CTSL CUL1 CXCL10 CYBRD1 CYSLTR1 DAAM2 DAPP1 DCLRE1C DDB2 DDX60 DDX60L DHX58 DISC1 DNAJA1 DOCK4 DRAP1 DTX3L DYNLT1 EIF2AK2 EIF3L EIF4EBP2 ELF1 EPB41L3 EPHB2 EPSTI1 ETV7 EWSR1 EXO5 EXOSC9 FAM8A1 FANCL FBXO6 FFAR2 FMNL2 FPR3 FRMD3 GADD45B GALM GBP1 GBP4 GBP5 GCH1 GCNT1 GIMAP8 GORASP1 GPD2 GPR155 GRAMD1B GRIPAP1 GTPBP2 H4C8 HAVCR2 HEG1 HELZ2 HERC5 HERC6 HES4 HESX1 HINT3 HLA-B HLA-E HLA-F HPS5 HSPA1L IER2 IER5 IFI16 IFI27 IFI30 IFI35 IFI44 IFI44L IFI6 IFIH1 IFIT1 IFIT2 IFIT3 IFIT5 IFT56 IGFL2 IL15 IL1RN IMPA2 IRF5 IRF7 IRS2 ISG15 ISG20 JAM3 KAZN KIAA1958 KIF9 KLHDC7B KPNB1 LAMP3 LAP3 LDLR LGALS3BP LGALS8 LGALS9 LMO2 LY6E LYSMD2 MAD2L1BP MADCAM1 MAFB MAIP1 MAST3 MASTL MERTK MICB MLKL MOV10 MR1 MRPL17 MRPL44 MS4A4A MT2A MVB12A MX2 NAGK NBN NCOA7 NDC80 NEXN NLRC5 NLRX1 NMI NOD1 NSF NT5C3A NTNG2 NUB1 OAS1 OAS2 OAS3 OASL OTOF PABIR3 PANK2 PARP10 PARP11 PARP12 PARP14 PARP9 PATL2 PCBP2 PCGF5 PGAP1 PHACTR2 PHF11 PI4K2B PIK3AP1 PLAC8 PLSCR1 PML PNPT1 PPM1K PRKAG2 PRL PSMB9 PSME1 PSME3IP1 PTP4A1 PTPRN2 RBM41 RBM43 REC8 RFLNB RFX2 RGL1 RIF1 RIGI RIN2 RMND5A RNF213 RPL10L RSAD2 RSPH9 RTCB RTP4 RUBCN RXYLT1 SAMD4A SAMD9 SAMD9L SAT1 SCAF11 SCARB2 SELENOI SERPINB9 SERPING1 SESTD1 SFMBT2 SFT2D2 SHFL SHISA5 SIDT2 SIGLEC1 SLC20A1 SLC27A3 SLFN12 SLFN5 SNTB1 SNX20 SOCS1 SP100 SP110 SP140 SP140L SPATS2L SPG11 SPTLC2 SQOR SRBD1 ST3GAL5 STAT1 STAT2 TAP1 TASL TDRD7 TENT5A TFAP4 TFEC TIMM10 TLR7 TM4SF4 TMEM123 TMEM140 TMEM255A TMEM268 TMOD2 TNFAIP3 TNFAIP6 TNFRSF9 TNFSF10 TNFSF13B TOR1A TOR1B TOX2 TP53INP2 TRAFD1 TRANK1 TREX1 TRIM14 TRIM21 TRIM22 TRIM25 TRIM38 TRIM44 TRIM5 TRIM56 TRIM69 TTC21A TTLL4 TTYH2 UBA7 UBE2L6 UNC93B1 USP25 USPL1 UTRN VRK2 WSB1 XAF1 XRN1 ZBP1 ZC3HAV1 ZCCHC2 ZFYVE26 ZNF496 ZNF684 ZNFX1
Column: acn30001-0605-SD3.docx-5-Ensembl_Gene_ID
Caption: available from 295 individuals; details on available data are shown in Figure 1 and **Tables S1, S2**

Paper: PMC4180413
